Paper: PMC4132091
Source: Rummagene, which extracts columns of genes from supplementary tables. Genes are given as human symbols even where the study used another organism, and not in the table's order.

Column: pone.0104504.s006.txt--FilteredGenenames
Caption: 0.05, including 24 of the 33 sites published by Weber et al. (Fig. 4, **File S2**)  Significance testing results of AML data published by Weber et al . Data originally published by Weber et al. [17] with additional significance testing performed using the parametric MeanRank test, SAM and LIMMA.(TXT)  Click here for additional data file
Genes (2263): AAAS, AAGAB, AAK1, AATF, ABCC1, ABCC4, ABCC5, ABCF1, ABI1, ABL1, ABL2, ABLIM1, ABR, ABRAXAS1, ABRAXAS2, ACACA, ACAD9, ACAP1, ACAP2, ACBD5, ACD, ACIN1, ACLY, ACSL3, ACSL4, ACTL6A, ACTR10, ACTR8, ADAM17, ADAM22, ADAR, ADD1, ADD3, ADGRB1, ADNP, ADNP2, ADRM1, ADSL, AFF1, AFF3, AFF4, AGAP2, AGAP3, AGFG1, AGGF1, AGPS, AHCTF1, AHDC1, AHNAK, AIF1, AIFM1, AKAP1, AKAP11, AKAP13, AKAP17A, AKAP8, AKAP9, AKIRIN2, AKNA, AKR7A2, AKT1, AKT1S1, ALDOA, ALG3, ALKBH5, ALS2, ALYREF, AMER1, AMPD2, AMPD3, ANAPC1, ANAPC4, ANKLE2, ANKRD11, ANKRD12, ANKRD13D, ANKRD17, ANKRD28, ANKRD54, ANKS1A, ANKS3, ANKZF1, ANLN, AP3B1, AP3D1, APBB1IP, APC, APEH, APEX1, API5, APIP, ARAF, ARAP1, ARFGAP1, ARFGAP2, ARFGAP3, ARFGEF1, ARFGEF2, ARGLU1, ARHGAP1, ARHGAP11A, ARHGAP15, ARHGAP17, ARHGAP19, ARHGAP22, ARHGAP25, ARHGAP27, ARHGAP30, ARHGAP35, ARHGAP4, ARHGAP45, ARHGAP9, ARHGDIA, ARHGEF10, ARHGEF11, ARHGEF16, ARHGEF17, ARHGEF18, ARHGEF2, ARHGEF40, ARHGEF6, ARHGEF7, ARID1A, ARID1B, ARID3A, ARID4A, ARID4B, ARID5A, ARK2N, ARL2, ARL6IP4, ARMC10, ARPP19, ARRB1, ASAP1, ASCC2, ASH2L, ASMTL, ASPH, ASPM, ASPSCR1, ASXL2, ATAD2, ATAD2B, ATAD5, ATF2, ATF7, ATF7IP, ATG9A, ATL3, ATN1, ATP11C, ATP13A3, ATP2B4, ATP5PD, ATP7A, ATR, ATRIP, ATRX, ATXN10, ATXN2, ATXN2L, ATXN7L3, BABAM1, BACC1, BAG3, BAG4, BAG6, BAHD1, BAIAP2, BAIAP2L1, BANF1, BANP, BAP1, BARD1, BAZ1A, BAZ1B, BAZ2A, BBX, BCAS3, BCCIP, BCKDHA, BCL11A, BCL2L13, BCL7C, BCL9L, BCLAF1, BCOR, BCORL1, BCR, BEND3, BET1, BET1L, BICD2, BICRA, BIN1, BIN2, BLM, BLOC1S3, BLTP3A, BLTP3B, BMI1, BMP2K, BMS1, BNIP2, BOD1L1, BOP1, BPTF, BRAF, BRAP, BRAT1, BRCA1, BRCA2, BRD1, BRD2, BRD3, BRD4, BRD8, BRF1, BRF2, BRIP1, BRIX1, BRMS1, BRPF1, BRWD1, BTK, BUB1B, BUD13, BYSL, BZW2, C14orf93, C16orf54, C19orf47, C1orf174, C1orf35, C1orf52, C2CD2L, C2CD5, CAAP1, CAD, CALCOCO2, CALU, CAMKK2, CAMSAP1, CANX, CAP1, CAPG, CAPZA1, CAPZA2, CARHSP1, CARMIL2, CASC3, CASP8AP2, CAVIN2, CBFA2T2, CBFA2T3, CBL, CBLB, CBX3, CBX5, CBX8, CC2D1A, CCAR1, CCAR2, CCDC137, CCDC18, CCDC43, CCDC6, CCDC61, CCDC82, CCDC86, CCDC88A, CCDC9, CCDC92, CCM2, CCNE2, CCNH, CCNK, CCNL1, CCNL2, CCNY, CCNYL1, CCP110, CCT4, CD244, CD2AP, CD2BP2, CD33, CD34, CD44, CD84, CDAN1, CDC16, CDC20, CDC23, CDC27, CDC37, CDC40, CDC42BPA, CDC42EP3, CDC5L, CDCA2, CDCA3, CDCA5, CDCA7, CDCA7L, CDCA8, CDK11A, CDK11B, CDK12, CDK13, CDK14, CDK16, CDK17, CDK7, CDKN3, CDS2, CDT1, CDV3, CDYL, CEBPZ, CELF2, CENPA, CENPB, CENPC, CENPF, CENPK, CENPT, CENPU, CEP128, CEP164, CEP170, CEP350, CEP43, CEP68, CEP95, CERS2, CERT1, CFDP1, CFL1, CHAF1A, CHAF1B, CHAMP1, CHD1, CHD2, CHD3, CHD4, CHD8, CHD9, CHEK1, CHERP, CHFR, CHLSN, CHMP2B, CHMP3, CHTF18, CHTOP, CIC, CIRSR, CIT, CKAP5, CLASP1, CLASP2, CLASRP, CLCC1, CLCN7, CLINT1, CLIP1, CLIP2, CLK2, CLN3, CLN6, CLNK, CLNS1A, CLSPN, CLTC, CMTR1, CNOT12, CNOT2, CNOT3, CNP, COASY, COG4, COIL, COPA, COPB2, COPS3, COPS8, CORO1C, CORO7, CPD, CPNE1, CPSF2, CPSF4, CPSF6, CRAMP1, CRKL, CRTC2, CRTC3, CSDE1, CSNK1A1, CSNK1E, CSNK2B, CSPP1, CSTF3, CTDP1, CTDSPL2, CTNNA1, CTNND1, CTPS1, CTPS2, CTR9, CTU1, CTU2, CUEDC2, CUL4A, CUL4B, CUX1, CWC22, CWC25, CWC27, CWF19L2, CXXC1, CYBRD1, CYSLTR1, CYTIP, DAGLB, DAP, DARS1, DAXX, DBF4, DBN1, DBNL, DBP, DCAF1, DCAF15, DCAF6, DCAF8, DCLRE1C, DCP1A, DCP1B, DCP2, DDA1, DDB2, DDHD1, DDHD2, DDI2, DDX1, DDX10, DDX20, DDX21, DDX24, DDX39A, DDX3X, DDX41, DDX42, DDX46, DDX47, DDX50, DDX51, DDX55, DEAF1, DEF6, DEK, DENND1A, DENND1B, DENND1C, DENND3, DENND4A, DENND4B, DENND4C, DENR, DEPDC5, DEPTOR, DESI1, DFFA, DGCR8, DGKI, DGKZ, DHCR7, DHX16, DHX29, DHX36, DIDO1, DIP2B, DKC1, DLG5, DLGAP4, DLGAP5, DMXL2, DNAJA1, DNAJB6, DNAJC1, DNAJC2, DNAJC21, DNAJC5, DNAJC6, DNAJC9, DNM1L, DNMT1, DNMT3A, DNMT3B, DNPEP, DNPH1, DNTTIP2, DOCK10, DOCK11, DOCK2, DOCK6, DOCK7, DOCK8, DOK1, DOK3, DOP1B, DOT1L, DPF2, DPM1, DPYSL2, DSN1, DSTN, DTL, DTX3L, DUS2, DUT, DVL3, DYNC1H1, DYNC1I2, DYNC1LI1, DYNC1LI2, DYRK1A, E2F8, EAF2, EAPP, EBAG9, ECT2, EDC3, EDC4, EEF1AKMT1, EEF1B2, EEF1D, EEF2, EEF2K, EEIG2, EEPD1, EFHD2, EFR3A, EFTUD2, EGLN1, EHBP1, EHD1, EHMT2, EI24, EIF1, EIF1AD, EIF1B, EIF2A, EIF2AK4, EIF2B4, EIF3A, EIF3B, EIF3C, EIF3E, EIF3F, EIF3G, EIF3J, EIF4A3, EIF4B, EIF4E2, EIF4EBP1, EIF4ENIF1, EIF4G1, EIF4G2, EIF4G3, EIF4H, EIF5, EIF5B, EIF6, ELAVL1, ELF1, ELF2, ELF4, ELMO1, EMB, EMD, EME1, EML3, EML4, EMSY, ENO1, ENSA, ENTR1, EP400, EPB41, EPB41L1, EPC2, EPN1, EPRS1, EPS15, EPS15L1, EPSTI1, ERBIN, ERC1, ERCC5, ERCC6, ERCC6L, ERG, ESCO2, ESF1, ESPL1, ESRRA, ESS2, ESYT1, ESYT2, ETV6, EVI2B, EVL, EXOC1, EXOC7, EXOSC5, EXOSC9, FAF1, FAM117A, FAM117B, FAM120A, FAM133B, FAM169A, FAM193A, FAM193B, FAM219A, FAM219B, FAM53B, FAM53C, FAM76B, FANCD2, FANCE, FANCI, FARSA, FASN, FBRSL1, FBXO38, FBXO4, FBXO42, FBXO6, FBXW11, FBXW9, FCHO1, FCHSD2, FGD3, FGD5, FH, FHOD1, FIP1L1, FKBP15, FKBP1A, FKBP5, FLCN, FLI1, FLII, FLNA, FLNC, FLYWCH2, FMNL1, FNBP1, FNBP4, FNDC3A, FNDC3B, FNTB, FOXJ2, FOXJ3, FOXK1, FOXK2, FOXN3, FOXO3, FOXP4, FRA10AC1, FRYL, FTSJ3, FXR1, FXR2, FYB1, FYTTD1, FZR1, G3BP1, GAB3, GAK, GAPDH, GAPVD1, GAS2L1, GATA2, GATAD2A, GATAD2B, GBF1, GCFC2, GCLC, GCSAML, GDI2, GEMIN5, GEMIN8, GFPT1, GID8, GIGYF1, GIGYF2, GINS2, GINS4, GIT1, GIT2, GLCCI1, GLE1, GLI2, GLI4, GMDS, GMIP, GMPS, GNG5, GNL1, GNL3, GNL3L, GOLGA4, GON4L, GORASP2, GPALPP1, GPATCH1, GPATCH2, GPATCH2L, GPBP1L1, GPI, GPN1, GPRIN3, GPS1, GPSM3, GRAMD1A, GRAP2, GRB10, GRIPAP1, GRK2, GSDMD, GSE1, GSK3B, GTF2B, GTF2F1, GTF2I, GTF3C1, GTF3C3, GTF3C4, GTPBP1, GTPBP4, GTSE1, H1-10, H1-3, H1-4, H1-5, H2AX, H4C1, HACD3, HARS2, HAUS6, HBP1, HCFC1, HCLS1, HDAC1, HDAC2, HDAC4, HDAC6, HDAC7, HDGF, HDGFL2, HDLBP, HEATR5B, HEBP2, HECA, HECTD1, HECTD4, HELB, HELZ, HEMGN, HERC1, HERC2, HEXIM1, HEXIM2, HIRA, HIRIP3, HIVEP1, HIVEP2, HIVEP3, HJURP, HLCS, HMGA1, HMGCS1, HMGN1, HMGXB4, HNRNPA1, HNRNPA2B1, HNRNPA3, HNRNPAB, HNRNPC, HNRNPD, HNRNPDL, HNRNPH2, HNRNPH3, HNRNPK, HNRNPL, HNRNPM, HNRNPU, HNRNPUL1, HNRNPUL2, HOXA10, HP1BP3, HS1BP3, HSF1, HSP90AA1, HSP90AB1, HSPB1, HSPD1, HSPH1, HTATSF1, HTT, HUWE1, HVCN1, HYLS1, IARS1, IBTK, ICAM1, ICE1, ICE2, IDH1, IFI16, IFNAR2, IFT54, IGF2BP2, IGF2R, IKBKB, IKZF1, IKZF2, IL16, ILF3, ILKAP, ILRUN, IMPDH2, INCENP, INF2, ING5, INO80, INO80B, INO80C, INPP5D, INPP5F, INPPL1, INTS12, INTS2, IQGAP1, IQGAP2, IQSEC1, IRAG2, IRF2BP1, IRF2BP2, IRF2BPL, IRS2, ISCU, ITFG2, ITGA4, ITGB1BP1, ITPKB, ITPR1, ITPRID2, ITSN2, IVNS1ABP, IWS1, JADE1, JAML, JARID2, JMJD1C, JPT1, JRKL, JUNB, JUND, KANK1, KANK3, KANSL1, KANSL2, KANSL3, KAT5, KAT6A, KAT7, KATNA1, KATNBL1, KCNAB2, KCTD1, KDM1A, KDM1B, KDM2A, KDM2B, KDM3A, KDM4B, KDM5A, KDM5C, KDM6A, KHDRBS1, KHNYN, KHSRP, KIAA0930, KIAA1143, KIAA1328, KIDINS220, KIF13B, KIF14, KIF1B, KIF20B, KIF21A, KIF21B, KIF22, KIF23, KIF4A, KIFC1, KIZ, KLC1, KLC2, KLC4, KLF3, KLHDC4, KMT2A, KMT2B, KMT2C, KNL1, KPNA2, KPNA3, KRI1, KRR1, KSR1, KTN1, LAIR1, LAMTOR1, LARP1, LARP1B, LARP4, LARP4B, LARP7, LAS1L, LASP1, LAT2, LATS2, LBR, LCK, LCOR, LCP1, LCP2, LDB1, LEMD2, LEMD3, LENG1, LEO1, LIG1, LIG3, LIMA1, LIMD1, LIMK2, LIN37, LIN52, LIN54, LIN9, LMBRD2, LMNB1, LMNB2, LMO7, LNPEP, LPCAT2, LPIN2, LPXN, LRBA, LRCH3, LRCH4, LRRC47, LRRC8C, LRRC8D, LRRFIP1, LRRFIP2, LRWD1, LSM1, LSM11, LSM14A, LSM14B, LSP1, LUC7L2, LUC7L3, LUZP1, LYL1, LYN, LYSMD1, LYSMD2, M6PR, MACC1, MACF1, MACIR, MACO1, MACROH2A1, MAD1L1, MADD, MAF1, MAGED2, MAK16, MAP1A, MAP1S, MAP2K2, MAP3K1, MAP3K11, MAP3K2, MAP3K20, MAP3K21, MAP3K3, MAP3K4, MAP3K5, MAP3K7, MAP3K8, MAP4, MAP4K1, MAP4K2, MAP4K4, MAP7, MAP7D1, MAP7D3, MAPK14, MAPK1IP1L, MAPRE2, MARCKS, MARCKSL1, MARF1, MARK2, MARK3, MAST3, MAST4, MASTL, MATK, MATR3, MAVS, MAX, MBD3, MBP, MCM10, MCM2, MCM3, MCM4, MCM6, MCM7, MCMBP, MCRS1, MDC1, MDFIC, MDH1, MDN1, MECP2, MED1, MED12, MED13L, MED14, MED24, MED26, MEIS1, MELK, MEPCE, METAP2, MEX3B, MFAP1, MFF, MGA, MGMT, MIA2, MIA3, MICAL1, MICALL1, MICALL2, MIDEAS, MIEF1, MIER1, MIER2, MIER3, MIGA2, MIIP, MINK1, MIOS, MIS18BP1, MKI67, MKRN2, MLC1, MLF2, MLLT3, MLLT6, MMACHC, MOB1A, MON1B, MORC2, MORC3, MPHOSPH10, MPHOSPH8, MPLKIP, MPP1, MRE11, MRGBP, MRTFA, MRTO4, MSH6, MSL1, MSL3, MSN, MSTO1, MTA1, MTA2, MTDH, MTFR1, MTFR1L, MTMR1, MTMR12, MTREX, MTSS1, MTSS2, MTX3, MUS81, MVB12A, MXRA7, MYB, MYBBP1A, MYBL2, MYC, MYCBP2, MYH9, MYO18A, MYO1F, MYO9B, N4BP1, NAA10, NAB1, NAB2, NACA, NADK, NAF1, NAGK, NAP1L1, NAP1L4, NASP, NAT10, NAV1, NBEAL2, NBN, NBR1, NCAPD2, NCAPD3, NCAPG, NCAPH, NCAPH2, NCBP3, NCF4, NCK2, NCKAP5L, NCOA2, NCOA3, NCOA5, NCOA7, NCOR1, NCOR2, NDC1, NDE1, NDRG1, NDRG2, NDRG3, NECAP1, NECTIN1, NECTIN2, NEDD1, NEDD4, NEK1, NEK4, NEK7, NELFB, NELFE, NEMF, NET1, NF1, NFATC1, NFATC2, NFATC2IP, NFIC, NFIX, NFKB1, NFKBIE, NFRKB, NFYA, NHERF1, NHSL2, NIBAN1, NIBAN2, NIFK, NIN, NIPBL, NKAP, NKAPD1, NKTR, NLRC3, NMD3, NMT1, NMT2, NOB1, NOC2L, NOC3L, NOL12, NOL8, NOL9, NOLC1, NONO, NOP14, NOP2, NOP56, NOP58, NOPCHAP1, NOSIP, NPAT, NPDC1, NPM1, NR2C2, NRBP1, NRDC, NRIP1, NRM, NSD1, NSD2, NSD3, NSFL1C, NSMCE3, NSMCE4A, NSRP1, NSUN2, NTHL1, NUCKS1, NUCLEOLIN, NUDC, NUDT21, NUFIP1, NUFIP2, NUMA1, NUP107, NUP133, NUP153, NUP155, NUP160, NUP188, NUP205, NUP210, NUP214, NUP35, NUP42, NUP50, NUP58, NUP62, NUP88, NUP93, NUP98, NUSAP1, OBI1, OCIAD1, OGA, OGFR, OIP5, ORC1, ORC2, OSBP, OSBPL11, OSBPL3, OSBPL5, OSBPL7, OSBPL8, OTOP3, OTUB1, OTUD3, OTUD4, OTUD5, OXR1, OXSR1, P2RY14, PA2G4, PABIR1, PABIR2, PABPN1, PACS1, PACS2, PAFAH1B2, PAG1, PAGR1, PAICS, PAK1, PAK2, PAK4, PALB2, PALM, PANK1, PANK2, PAPOLA, PARD3, PARG, PARN, PARP10, PARP2, PATL1, PAXBP1, PAXX, PBRM1, PBX2, PCBP1, PCBP2, PCF11, PCGF6, PCIF1, PCLAF, PCM1, PCMTD1, PCNA, PCNP, PCNT, PCYT1A, PDAP1, PDCD4, PDCL3, PDE12, PDHA1, PDIA6, PDLIM2, PDS5A, PDS5B, PDXDC1, PEA15, PEAK1, PEBP1, PECAM1, PER2, PER3, PEX19, PFKFB3, PFKP, PGBD1, PGK1, PGM1, PGM3, PGRMC1, PGRMC2, PHACTR1, PHACTR4, PHC1, PHC2, PHC3, PHF10, PHF12, PHF14, PHF2, PHF20, PHF21A, PHF23, PHF3, PHF6, PHF8, PHIP, PHKB, PHLPP1, PHPT1, PHRF1, PHTF2, PIAS1, PIAS2, PIEZO1, PIK3CD, PIK3R1, PIKFYVE, PIN1, PITPNB, PKM, PKN1, PKN2, PKP4, PLA2G4A, PLCG1, PLCG2, PLCL2, PLEC, PLEK, PLEKHA2, PLEKHA5, PLEKHG2, PLEKHG3, PLEKHG4, PLEKHM1, PLK1, PLPBP, PML, PNISR, PNKP, PNN, PNPLA2, PODXL, POGZ, POLA2, POLD3, POLDIP3, POLE4, POLR1F, POLR1G, POLR2A, POLR3C, POLR3E, POM121, POM121C, POP1, POU2F1, PPA2, PPAN, PPFIA1, PPHLN1, PPIG, PPIL1, PPIL4, PPIP5K2, PPM1B, PPP1CA, PPP1CB, PPP1R10, PPP1R12A, PPP1R13L, PPP1R14B, PPP1R14C, PPP1R18, PPP1R2, PPP1R35, PPP1R3D, PPP1R9A, PPP1R9B, PPP2R5D, PPP2R5E, PPP4R2, PPP4R3A, PPP6R1, PPP6R2, PPP6R3, PPRC1, PRAM1, PRCC, PRDM2, PRDX2, PRKAA1, PRKAB1, PRKAB2, PRKAR1A, PRKAR1B, PRKAR2A, PRKAR2B, PRKCB, PRKCD, PRKCI, PRKCQ, PRKD2, PRKD3, PRKDC, PRKRA, PRMT2IP, PRMT3, PRMT6, PROSER2, PRP4K, PRPF3, PRPF38A, PRPF38B, PRPF40A, PRPSAP2, PRR11, PRR12, PRR5, PRR5L, PRRC2A, PRRC2B, PRRC2C, PSD4, PSEN1, PSEN2, PSIP1, PSMA3, PSMA5, PSMB10, PSMC6, PSMD1, PSMD11, PSMD2, PSMD9, PTBP1, PTBP3, PTDSS1, PTDSS2, PTGES3, PTK2B, PTMA, PTOV1, PTPN1, PTPN11, PTPN12, PTPN13, PTPN2, PTPN22, PTPN6, PTPN7, PTPRC, PUM1, PUM2, PURB, PUS7, PWP1, PXN, PYGO2, QSER1, R3HCC1, R3HDM1, R3HDM2, RAB11FIP1, RAB11FIP5, RAB37, RAB6A, RAB8A, RAB8B, RABEP1, RABGAP1, RACGAP1, RAD18, RAD23B, RAD51AP1, RAD54L2, RAD9A, RAF1, RAI1, RALBP1, RALGAPA1, RALGAPA2, RALY, RAMAC, RANBP1, RANBP10, RANBP2, RANBP3, RANBP9, RANGAP1, RAP1GAP2, RAPGEF6, RASAL3, RASGRP2, RASSF2, RAVER1, RB1, RB1CC1, RBBP6, RBL1, RBL2, RBM10, RBM12B, RBM14, RBM15, RBM15B, RBM17, RBM19, RBM25, RBM26, RBM27, RBM33, RBM34, RBM39, RBM4, RBM5, RBM6, RBM7, RBM8A, RBMX, RBMX2, RBSN, RCC2, RCOR1, RCOR3, RCSD1, RECQL4, RECQL5, REEP4, RELCH, REPS1, RERE, RESF1, RETREG2, RETREG3, REV1, REXO1, RFC1, RFFL, RFTN1, RFWD3, RFX7, RGPD5, RGPD8, RGS14, RHBDF2, RIC8A, RIC8B, RICTOR, RIF1, RIOK1, RIOK2, RIPK2, RIPOR2, RMDN3, RMI1, RNF113A, RNF126, RNF169, RNF20, RNPS1, RO60, ROCK1, ROCK2, RPAP3, RPGR, RPL12, RPL13, RPL14, RPL15, RPL17, RPL18, RPL3, RPL4, RPL7L1, RPLP1, RPLP2, RPP25L, RPP38, RPRD1B, RPRD2, RPS10, RPS17, RPS2, RPS27, RPS28, RPS3, RPS3A, RPS6, RPS6KA1, RPS6KA3, RPS6KA4, RPS6KB1, RPS6KB2, RPS6KC1, RPS7, RPS8, RPTOR, RRAGC, RRBP1, RREB1, RRM2, RRN3, RRP15, RRP1B, RRP36, RRP7A, RRP8, RRP9, RSBN1, RSBN1L, RSF1, RSL1D1, RSRC1, RSRC2, RTF1, RTN4, RUNX1, RUNX3, RYBP, S1PR4, SAC3D1, SAFB, SAFB2, SAMD1, SAMD4B, SAMHD1, SAMSN1, SAP130, SAP30, SAP30BP, SAP30L, SART1, SART3, SASH3, SATB1, SBNO1, SCAF1, SCAF11, SCAF4, SCAF8, SCAMP1, SCAP, SCFD1, SCML4, SCRIB, SDAD1, SDCCAG8, SDE2, SEC14L1, SEC16A, SEC23IP, SEC31A, SEC61B, SENP3, SENP6, SENP7, SERBP1, SET, SETD1B, SETD2, SETD3, SETD5, SETX, SF1, SF3A1, SF3B1, SF3B2, SFMBT1, SFPQ, SFSWAP, SGO1, SGTA, SH2D3C, SH3BP1, SH3BP5L, SH3GL1, SH3KBP1, SH3PXD2A, SHANK2, SHANK3, SHC1, SHPRH, SIK2, SIK3, SIN3A, SIPA1, SIRT1, SIRT2, SIRT6, SKA3, SKIC2, SKP2, SLA, SLA2, SLBP, SLC12A6, SLC15A4, SLC1A5, SLC20A1, SLC20A2, SLC25A11, SLC30A1, SLC35A5, SLC35B2, SLC35H1, SLC38A1, SLC39A3, SLC45A4, SLC4A1AP, SLC4A7, SLC9A1, SLC9A8, SLCO4A1, SLCO4C1, SLF2, SLIRP, SLK, SLTM, SLU7, SLX4, SMAD2, SMAP2, SMARCA2, SMARCA4, SMARCA5, SMARCAD1, SMARCC1, SMARCC2, SMARCD2, SMC1A, SMC4, SMCR8, SMG1, SMG6, SMG9, SMN1, SMNDC1, SMPD4, SNAP23, SNAPIN, SND1, SNRK, SNRNP27, SNRNP70, SNRPC, SNRPD2, SNRPF, SNTB1, SNW1, SNX1, SNX12, SNX16, SNX20, SNX29, SNX3, SNX9, SON, SORBS3, SOS1, SP1, SP100, SP110, SP2, SP4, SPAG5, SPAG9, SPDL1, SPECC1, SPECC1L, SPEN, SPG11, SPICE1, SPIN1, SPINDOC, SPN, SPTAN1, SPTBN1, SQSTM1, SRCAP, SRF, SRFBP1, SRGAP2, SRP72, SRPK1, SRPK2, SRRM1, SRRM2, SRRT, SRSF1, SRSF10, SRSF11, SRSF2, SRSF5, SRSF6, SRSF7, SRSF9, SSB, SSBP2, SSBP3, SSBP4, SSH1, SSR1, SSR3, SSRP1, STAG1, STARD3NL, STAT1, STAT3, STAT4, STAT5B, STAU2, STEAP3, STIM1, STK10, STK11IP, STK24, STK26, STK3, STK32C, STK39, STK4, STMN1, STMN3, STRBP, STRIP1, STRN, STRN3, STRN4, STT3B, STUB1, STXBP5, SUB1, SUCO, SUDS3, SUGP1, SUMO1, SUN2, SUPT16H, SUPT5H, SUPT6H, SURF2, SURF6, SUZ12, SVIL, SYK, SYMPK, SYNE1, SYNJ1, SYNRG, SYTL1, SYTL3, SZRD1, TAB1, TAB2, TACC1, TACC3, TAF12, TAF15, TAF2, TAF3, TAF4, TAF6, TAF7, TAF9, TAF9B, TAGLN2, TANC1, TANK, TAOK1, TAOK2, TAOK3, TARDBP, TASOR, TASOR2, TATDN2, TBC1D1, TBC1D10B, TBC1D15, TBC1D22B, TBC1D23, TBC1D25, TBC1D4, TBC1D5, TBC1D9B, TBCC, TCEA1, TCF12, TCF20, TCF3, TCOF1, TDP1, TDRD3, TECPR2, TENT2, TEPSIN, TERF1, TERF2, TERF2IP, TESPA1, TEX2, TFAP4, TFDP1, TFE3, TFEB, TFIP11, TGIF2, TGS1, THOC1, THOC2, THOC5, THRAP3, THUMPD1, TIAM1, TICRR, TIMM8A, TJAP1, TJP3, TLE3, TLE4, TLK1, TLK2, TLN1, TMC8, TMCC1, TMEM115, TMEM131, TMEM154, TMEM201, TMEM214, TMEM230, TMEM87A, TMEM87B, TMEM94, TMF1, TMIGD2, TMOD3, TMPO, TMSB4X, TMX1, TNIK, TNIP1, TNRC6B, TNS1, TNS3, TOE1, TOM1, TOMM22, TOMM34, TOMM70, TOP1, TOP2A, TOP2B, TOPBP1, TOPORS, TOR1AIP1, TOR4A, TOX, TOX4, TP53BP1, TP53BP2, TPD52, TPD52L2, TPI1, TPMT, TPR, TPX2, TRA2A, TRA2B, TRAF2, TRAF3IP3, TRAFD1, TRAK1, TRAM1, TRAPPC14, TRAPPC9, TRERF1, TRIM22, TRIM24, TRIM28, TRIM33, TRIM41, TRIM56, TRIO, TRIP11, TRIP12, TRPM7, TRPS1, TRRAP, TSC1, TSC2, TSC22D4, TSLIG2, TSNAX, TSSC4, TTC28, TTC7A, TTC7B, TTC9, TTF1, TTF2, TTI1, TTK, TUBB, TUBGCP2, TUSC2, TWF2, TXLNA, TYMS, U2AF2, U2SURP, UBA1, UBA2, UBA5, UBAP2, UBAP2L, UBE2E1, UBE2J1, UBE2O, UBE3A, UBE4B, UBL4A, UBL7, UBN1, UBN2, UBR4, UBR5, UBTF, UBXN7, UFD1, UHRF1, UHRF2, UIMC1, ULK1, UMPS, UNC13D, UNC45A, UNCX, UNG, UPF1, UPF3A, UPF3B, USO1, USP10, USP11, USP13, USP14, USP20, USP24, USP32, USP36, USP4, USP42, USP47, USP8, USP9X, UTP14A, UTP20, UTP3, UVRAG, VAMP4, VAMP8, VAPB, VAT1, VAV3, VCP, VCPIP1, VDAC1, VDAC2, VGLL4, VIM, VIPAS39, VIRMA, VPS13B, VPS13D, VPS35, VPS4B, VPS50, VPS51, VPS8, VRK3, WAC, WAPL, WARS1, WAS, WASHC2C, WASHC5, WBP11, WDHD1, WDR12, WDR13, WDR24, WDR26, WDR3, WDR33, WDR37, WDR43, WDR44, WDR46, WDR55, WDR59, WDR62, WDR70, WDR75, WDR77, WDR91, WEE1, WHAMM, WIPF1, WIPI2, WIZ, WNK1, WRAP53, WRN, WRNIP1, WTAP, WWC1, WWC2, WWC3, WWOX, WWP2, XPC, XPO4, XPO6, XRCC1, XRCC6, XRN2, YBX1, YBX3, YEATS2, YJU2, YJU2B, YLPM1, YRDC, YTHDC1, YTHDC2, YTHDF2, YTHDF3, YWHAE, YWHAZ, YY1, ZBED4, ZBTB10, ZBTB16, ZBTB2, ZBTB21, ZBTB44, ZBTB7A, ZC3H11A, ZC3H13, ZC3H14, ZC3H18, ZC3H3, ZC3H4, ZC3H7B, ZC3H8, ZC3HAV1, ZC3HC1, ZCCHC17, ZCCHC2, ZCCHC24, ZCCHC8, ZCRB1, ZDHHC5, ZDHHC8, ZEB1, ZEB2, ZFAND5, ZFC3H1, ZFP36L2, ZFPM1, ZFYVE19, ZGPAT, ZKSCAN1, ZKSCAN2, ZKSCAN8, ZMYM2, ZMYM3, ZMYM4, ZMYND8, ZNF106, ZNF148, ZNF184, ZNF217, ZNF276, ZNF280C, ZNF296, ZNF3, ZNF316, ZNF318, ZNF326, ZNF592, ZNF609, ZNF638, ZNF639, ZNF644, ZNF655, ZNF687, ZNF704, ZNF740, ZNF768, ZNF777, ZNF800, ZNF830, ZNF84, ZNHIT2, ZNHIT3, ZNRF2, ZRANB2, ZW10, ZYX, ZZEF1, ZZZ3
